Paper: PMC12862246
Source: Rummagene, which extracts columns of genes from supplementary tables. Genes are given as human symbols even where the study used another organism, and not in the table's order.

Column: crc-25-0626_table_s2_suppst2.docx-0-Target_gene
Genes (5): RPS18, ANKRD1, AXL, CCN1, CCN2
